Source: Rummagene, which extracts columns of genes from supplementary tables. Genes are given as human symbols even where the study used another organism, and not in the table's order.

Genes (165): FAP, MLIP, H2AC11, CCND3, TINAGL1, SERPINF1, CARNS1, MFAP2, PI16, MUSTN1, TCF19, RASSF4, KCNE4, MYPN, MYO5C, CDKN1C, STON2, DEPP1, MYH11, SYPL2, DPT, MCAM, RHOJ, HEYL, CTNNA2, MYBPC1, ABLIM1, PARM1, CSRP3, TNXB, NTS, CENPF, MEGF10, IGFBP2, ERBB3, SCN1A, C4A, CA5B, MYOCD, NR3C2, CHI3L1, CAND2, ERG, SLC9A9, ABLIM2, XIRP2, ACTG2, MYF5, NPPC, FBN2, GRB10, PEAR1, BEST3, BGN, SEMA5A, PTPRD, GPX3, NTN4, PTGDS, SPARCL1, KIAA0408, TOP2A, PDE7B, COL15A1, CASZ1, CSF1, PLEKHG5, MYH2, CAT, ASPM, TTN, TTR, SHCBP1, CRYGS, KIF15, ENHO, CRABP1, CXCR4, TMEM182, CATSPERG, ESPL1, PITX3, PIMREG, NDC80, HES6, MBP, KIF11, HMGA2, TRPC4, FHL5, MYOG, GAREM1, ITGB8, KIF2C, REEP1, PDE4B, GPNMB, DLGAP5, ISLR, CADM1, FNDC5, FEZ1, RBFOX1, ADAMTS17, SULF1, MEF2C, PCLAF, SVEP1, RGS10, PLN, PDLIM1, NMB, MYOD1, MFAP5, CXCL9, PAX7, PERP, ACSS3, NAP1L5, TPD52, ACKR4, LIX1, HOXB2, LRRN1, EMILIN2, ADAMTS20, HOPX, KIF26B, AFF2, C3, PGM5, IL17B, CCNA2, DBNDD2, MYH7, PDE2A, SH3BP5, BMP6, IGF2, IGF1, HCN1, MGP, PRAG1, NUSAP1, PKNOX2, SNAP91, TRPV2, CCDC112, KCNB2, FAM89A, PTGFR, AFAP1L2, SLC37A1, FAT3, CAPG, SPG21, ADIRF, DGKB, ITIH5, DYSF, TOX, LGALS3, CDC20, UGCG, MEST
Column: ADVS-12-e13998-s002.xlsx-top20_invitro_allCells-Unnamed_1

Genes (76): COL1A1, COL6A3, SGCD, TNNC1, CDKN1C, CCL2, DYNC1LI2, COL5A2, CAV3, ADAM12, COL1A2, MYOG, INPP4B, SST, TCAP, KIF5B, ABLIM1, SLC25A4, REEP1, NT5C2, CPED1, BFSP2, NR3C2, NALF1, PRKG1, SORBS1, MYL11, TNNI1, MEF2C, VCAN, ACTA1, DCN, DES, TNNC2, NFE2L1, MTURN, LHFPL6, COL6A1, CCDC141, ANP32B, LUM, RBM20, ZNF106, TNNT2, VASH2, TNIK, RAB13, SH3BGR, UBXN4, ABI3BP, HES6, FGF7, MYOZ1, EIF4E2, COL3A1, SVEP1, CIAO2B, NEXN, CRYAB, HSPB2, FABP3, SNTB1, MYL4, ACTC1, HNRNPH3, CLU, PEA15, CXCL2, SFRP4, HSPB8, CXCL5, MYL6B, FBN1, RBFOX1, SLC8A3, TPM2
Column: ADVS-12-e13998-s002.xlsx-top20_invitro_dSMC_subClusters-Unnamed_1

Genes (5): LRRC49, TPGS1, TPGS2, NICN1, TTLL1
Column: ADVS-12-e13998-s002.xlsx-top20_invivo_myogenicCells-This_sheet_contains_cell_cluster_specific_top20_markers_for_integrated_in_vivo_myogenic_cells_shown_in_Figure_5_and_Figure_S6

Genes (135): ENO3, COL6A1, PNPT1, TNNT3, CD9, PREX2, SPRY1, TUBA1A, AKT3, ACTA1, KLHL41, ACTC1, ANXA2, MYOG, SELENOK, ANXA1, DUT, CDKN1A, SAMD4A, BHLHE40, GAREM1, APOD, ZFP36, AGAP1, PGAM2, RUNX1, NPPC, HSPA6, TNNC2, RORA, PTPRG, DUSP1, PPP1R1A, GADD45G, MEGF10, TXNIP, SBF2, PTPRM, RASD1, MB, REV3L, THY1, MT1A, DNAJB11, CITED2, OSMR, CCND3, CPNE8, IGFBP6, PRKG1, ESR1, RSBN1L, ANXA6, ID3, MYOZ1, NES, SDCBP, EPAS1, TRPS1, LRP6, COL3A1, APOE, TBC1D4, PIK3R1, TUBB6, TNNC1, SERPINE1, TPM2, CNKSR2, MYL11, ADAMTS20, LAMB2, MYMK, FOS, EEF1A2, ALDH1A1, NAV3, CHCHD10, ADIRF, IER5L, MYL2, JUNB, EXOC6B, ART3, TNNT1, UBC, MANF, LAMC1, MYL1, PLAU, EBF1, EGR1, MATN2, JUN, H2AZ1, EXT1, ZNF609, UMPS, ELMO1, HMCN2, ZFPM2, VAV3, ARID1B, SPON2, RBP1, CKM, EMP3, ATF3, STAC3, HES1, DNAJB1, MACROD1, HSP90B1, COL5A2, MYBPC1, FABP3, CDK6, TNNI2, FKBP5, MED13L, S100A4, TSPO, S100A10, MYL6B, PPP1R15A, TGFBR3, IER2, OTULINL, LGALS3, PPA1, MT3, HSPA1A, SPSB1, FXYD5, DDIT4
Column: ADVS-12-e13998-s002.xlsx-top20_invivo_myogenicCells-Unnamed_1

Paper: PMC12462954
